Paper: PMC12410566 (part 1 of 4)
Gene lists read by software from the paper's tables and supplementary files (Rummagene). Names were converted to human gene symbols, whatever the organism studied; row order is not kept.

Column: mmc1.pdf-1-Unnamed_1
Genes (25): ADAMTS9, ADAMTS6, ACAN, LUM, ADAMTS18, ADAMTSL2, CYP1B1, B4GALT1, PPP1R3C, CSPG4, CYP11A1, THBS2, MUC5B, FMOD, NOTCH3, MAOA, CYP26B1, MUC15, SPON2, HSPG2, C1GALT1C1, ADAMTS1, SBSPON, ADAMTSL3, ADAMTSL4

Column: mmc1.pdf-1-Unnamed_2
Genes (29): COL23A1, ITGA5, COL15A1, ACAN, CDH1, COL6A3, COL14A1, LOXL2, LUM, NID2, ADAMTS18, SPP1, FURIN, CAPN6, COL12A1, CTSV, LAMB1, COL17A1, THBS1, COL1A1, SCUBE3, COL3A1, LAMC2, ITGB8, FMOD, KDR, ITGA8, FN1, MFAP4

Column: mmc1.pdf-1-Unnamed_4
Genes (28): APOE, KIF11, CHMP4C, TACR1, SYTL1, TBC1D8B, KIF20A, KIF23, COL1A2, CHRM2, KIFC1, KIF2C, FOLR1, COL4A1, CTSZ, CD4, SPTB, KDELR3, CTSC, LRP2, RINL, MASP1, EGF, KIF6, SH3KBP1, SYNJ2, SSC5D, CD55

Column: mmc1.pdf-1-Unnamed_8
Genes (22): LDHA, IGFBP7, APOE, TXNIP, ALDH1A1, PCK1, NQO1, SGK1, YAP1, CEBPD, TSPO, GAD2, CEBPB, PPARG, CA12, CEBPA, CYP11A1, ENPP1, PANK1, SLC4A4, CA2, SLC2A1

Column: mmc1.pdf-1-Respiratory_electron_transport_ATP
Genes (15): CEBPA, RYR2, SLC2A1, TCIRG1, ATP6V1C2, COL1A2, NOS3, CREB3L2, COL3A1, COXFA4L2, LDHA, MAPK13, MMP2, FAS, PDK4

Column: mmc1.pdf-2-Downregulated
Genes (7): SDC1, THSD7B, MUC5B, ADAMTSL1, ADAMTS16, ADAMTS5, PRELP

Column: mmc1.pdf-2-Upregulated
Genes (12): GPC3, ADAMTSL4, SPON1, SDC2, THBS2, ADAMTS1, LUM, ADAMTS9, ADAMTS6, FMOD, GPC4, CSPG4

Column: mmc1.pdf-2-Unnamed_0
Genes (21): HAPLN1, ADAM8, ITGB3, F11R, ITGB6, SPP1, NID2, LAMB3, SDC1, ITGA8, EMILIN2, COL17A1, KDR, CTSV, COL15A1, ITGA5, CEACAM6, FN1, CDH1, ITGA2, MADCAM1

Column: mmc1.pdf-2-Downregulated_1
Genes (6): TMPRSS6, LAMB3, THBS1, NID2, NID1, SPP1

Column: mmc1.pdf-2-Upregulated_1
Genes (10): COL4A4, BMP1, DDR2, COL9A1, TTR, COL4A3, MMP10, EMILIN3, COL24A1, LAMA2

Column: mmc1.pdf-2-Downregulated_2
Genes (14): EGFR, KLC3, HPX, SYT2, VAMP8, APOE, CD4, CHRM2, TACR1, SH3KBP1, APOA1, KIF26B, CTSC, SERPINA1

Column: mmc1.pdf-2-Downregulated_3
Genes (16): GRPR, CHRNA7, RYR2, CHRM2, P2RX5, FLT1, GRIN2A, NTRK1, GRM5, CHRM3, CAMK1G, TACR2, TACR1, CHRM5, GRIN1, P2RX3

Column: mmc1.pdf-2-Upregulated_3
Genes (20): MYLK3, MET, ERBB3, BDKRB2, CASQ2, HTR2C, ADORA2B, PDGFRB, PDGFD, ITPKB, DRD1, PLCD4, FGFR2, CYSLTR1, VEGFC, OXTR, PDGFRA, VEGFD, FGF7, NOS2

Column: mmc1.pdf-2-Downregulated_4
Genes (21): SNCAIP, FZD8, CHRM5, NEFM, GRIN1, HAP1, GRIN2A, RYR2, GRM5, DNAH5, DNAH11, NEFL, SNCA, DNAH7, CHRM3, DNAH12, TGM2, KLC3, CHRNA7, NRG4, DNAI1

Column: mmc1.pdf-2-Upregulated_4
Genes (15): CREB5, GPX7, GPX8, DDIT3, HSPA5, TP53, FZD8, WNT11, CSF1, LPL, FAS, MME, APOE, NOS2, BACE2

Column: mmc1.pdf-2-Upregulated_5
Genes (6): LDHA, PCK1, PCK2, SLC2A1, ENO4, PPP1R3C

Column: mmc1.pdf-2-Downregulated_6
Genes (5): CA12, NKX6-1, CYP11A1, SGK1, FOXA1

Column: mmc1.pdf-2-Upregulated_6
Genes (21): MTHFD2, LDHA, PCSK9, NEUROD1, APOE, NQO1, ATF3, PHGDH, SLC2A1, ALDH1A1, IP6K3, TYR, IGFBP7, SLC1A5, CA12, ABCB1, CEBPB, PCK2, PCK1, CTH, MB

Column: mmc1.pdf-2-Upregulated_7
Genes (13): JUN, COL3A1, FAS, MMP2, COL1A2, COL1A1, SLC2A1, TGFB2, SUCLG2, SOCS3, LDHA, CREB5, DDIT3

Column: mmc1.pdf-2-Upregulated_8
Genes (6): SLC18A2, ALDH1A1, SHH, NEUROD1, ASCL1, GLI2

Column: mmc1.pdf-3-Unnamed_1
Genes (9): STOM, MTHFD2, MPV17L, FKBP10, IFI27, MGST1, PCK2, BCO2, DMGDH

Column: mmc2.xlsx-ZIP14_vs_controls_basal_basal-GeneID; mmc2.xlsx-ZIP14_vs_controls_basal_basal-GeneID_1
Genes (568): MAGIX, SLC39A14, IRAK1, ALPL, NWD1, PKP2, DIO2, ADRA1A, ITGA5, HCRT, MMRN2, PTGR1, MYO5B, SPTLC3, SPP1, CAPS2, PDLIM1, DCC, CRH, IGFBP3, NHLH2, CGA, RNF135, TAC3, TPM1, TESK2, IGFBP7, CYP2S1, CFAP74, VWA5B1, HEYL, COL27A1, EVC2, SLC38A3, IL5RA, SNAI2, SLC2A14, DHX58, CTSZ, APOC1, CSRP1, WFDC2, COL28A1, IL16, ELF3, KCTD8, BAMBI, KLHL4, TRIM4, GATA3, LGALS3, DRC11, PRR29, CFAP46, GAS2, IFI27, PTH1R, SIM2, LY6E, DRD1, SP140L, SULF2, SPAG5, PCDHB12, PTGES, RASGRP1, EPCIP, PLP2, F11R, LAPTM5, TMEM163, KIAA1217, MTMR11, FOLR1, GRHL1, SH2D3A, GPR149, NTRK3, TMEM100, CCDC81, KANK4, HEG1, MGST1, GPSM3, AURKC, CAPG, AP1M2, ECM1, ZNF468, ARID3A, CNKSR1, NQO1, TRIM29, MYORG, SIGIRR, CKS1B, EGF, TMEM176B, LOC400499, ACOT2, KCNA1, SERPINB9, AFAP1L1, ZNF486, RGS16, HOXD8, ZMAT4, ITGA8, B3GALNT1, HSPB8, LARGE2, C6orf118, ARHGAP10, CCDC33, SLC18A2, DOCK10, IFIT1, CCN2, FHAD1, H2BC5, CFAP90, FMOD, SHH, CNN1, IRF9, FANCD2, LGALS8, PRSS8, EGR3, PLAUR, MPZL3, ADAMTSL2, DDX60, TMEM176A, MBOAT1, SPDEF, CFAP100, GLI2, CNTNAP5, ZNF619, GRIN2A, ERV3-1, AGR2, CIMAP3, KCNE4, DNAI2, LAMB1, VEGFC, HPD, H2BC21, NLGN4Y, MMEL1, TMEM26, ACCS, CDC42EP5, ZFP3, PI15, TACR3, IRX5, CACNA2D1, INHA, EFNA1, CHRD, CDH3, ARHGAP25, EPS8L1, EPCAM, MYO1G, HSPB7, PGM5, CTSV, RSPH4A, FAM89A, NEUROD1, ELMO3, RNF39, SLC50A1, CNTNAP3B, TMPRSS5, ACKR3, TIE1, DYSF, HTATIP2, TMPRSS3, S100A16, AVIL, SPINT1, TNFAIP8, CSF1R, TSPYL5, STPG2, SLC2A1, RERG, G0S2, DIO3, REC8, SLC35F2, LMX1B, FIGNL2, DAPK2, C7orf57, CDC20, CRYBG2, TXLNB, CSMD2, ERMN, CLDN23, NKX2-4, TACR2, MYO18B, BST2, LRAT, PRTG, HTRA3, ERBB3, ZBBX, FAM81B, C1orf54, INSRR, VAMP8, MET, IRX1, TMEM88, ITPR3, ADA2, POU3F2, ALDH1A1, PPP1R3C, NRN1, HSPA2, CFAP57, DHRS4L2, CCDC146, TRIM61, KIAA2012, CSMD3, CUBN, HR, ALX4, PCDHGA6, TFF1, OAF, EPS8L2, H2BC6, TTK, LAMC2, COL4A4, CCDC40, APOLD1, ZNF311, BAIAP2L1, TMEM108, C18orf54, SACK1F, LIN28A, PCDHGB1, RINL, TRPM2, SLC7A7, ANTXR1, CLDN1, MUC15, PRR15, VWDE, TRIM71, KDR, RFX2, CIMIP6, HPGD, CFAP52, DHRS3, PDGFRL, CAPN6, NCMAP, TDRD12, MNS1, TRPV2, TACC3, IAH1, SLC26A1, TMEM200B, ALDH1A3, HMGA2, TEKT1, WDR97, CHRNE, TFPI, LAMB3, PTPN6, ZNF630, CDH1, LYPD1, DEF6, WDR93, PCDH11X, ADAMTS9, GBP2, C17orf107, UCP3, KRT8, DNAJA4, RPL39L, TES, SHROOM4, TRIM38, CDHR1, GTF2H2, EGR1, ALDH3B1, SLCO2A1, KIF2C, ACAN, SLC17A9, CLDN4, GPR37L1, PCDHB16, MYOZ1, TRAF1, SCUBE3, CACNG6, TXNIP, PRSS35, NID2, TENM1, MFAP4, ME1, KLF9, CFAP43, LIN7A, TYW1B, DYNLT5, DNAI1, CMKLR2, CYP11A1, PRPH, HDC, NHS, TRPC5, SSC5D, PMAIP1, LDHA, KLHL31, DSP, NRGN, CFAP91, CA12, WIPF1, BUB1, S100A11, IRAG2, ADAMTS18, SCUBE1, DDIT4, ATOH8, PAX6, CRISPLD2, ERICH3, ZPLD1, RCN3, SNCAIP, CKMT2, DCST1, CYB5R2, PTPRT, TFCP2L1, CEBPA, H2BC12, CD74, MME, DNAH12, ANXA3, SHISA2, NOS3, NLRP2, FBXO32, MX1, TMEM132C, ZNF474, LOC102724428, BDKRB2, AURKA, TGFBI, RASSF3, SCN5A, RNASE1, KRTCAP3, ZMYND10, PPIC, HLA-DPB1, NFATC2, CTHRC1, S100A6, MYBPC2, FAM181A, CLDN7, ROPN1L, ST3GAL1, SLIT1, TSPAN12, HLA-DQB1, STOM, EXPH5, CFAP107, POU3F3, NAP1L5, CP, NKX6-1, KCNK2, GRAMD2A, COXFA4L2, PERP, DPP10, IFI6, IFI44L, ADAM12, SLC2A3, CLDN6, TNFAIP2, GDF10, TMC4, F5, SOX15, LYPD3, ANGPT4, NR4A2, ALPK3, SAXO2, ENG, ODAD1, FKBP1C, SYTL1, SV2B, ADGRE5, ADAMTS6, SPEF1, F2RL1, GAD2, UNCX, BUB1B, CROCC2, KRT19, PCDHA9, AIM2, ZDHHC11B, RGS6, SLC17A6, TPX2, CRABP2, DLK1, P2RX3, TSPAN11, SPAG6, BDNF, MARVELD1, TCIRG1, HAS2, ZNF280D, H2AC6, MECOM, NKD1, SH3TC1, SLC6A7, CUX2, STRA6, BCL11B, CD4, SLC35D2, IRX2, SP6, RXFP1, ACTC1, RTL9, SPINK1, LEF1, ABCA13, CLDN11, CD55, KRT18, NPR3, SYNDIG1, IGFBP6, EPHA5, SEMA5B, LRRC2, NID1, SLC15A1, CSPG4, ERBB4, KIAA0040, CNMD, B4GALT1, IRS1, COL4A3, FAM50B, WDR72, RAG1, IRF6, RBPMS, C1QL4, POTEF, KDELR3, MLIP, ZNF600, ISG15, DDIT4L, H2BC26, ABO, PARVG, SSC4D, PAQR5, PLEKHH2, COL15A1, CFLAR, ARHGAP28, SCN7A, CNTNAP3, SALL3, CDKN1C, ITIH5, SGCZ, ARHGDIB, DLEC1, GPX7, DOCK4, PKMYT1, SLC67A1, ANO9, MOB3B, LIN28B, CCNA2, TICRR, FOXP1, RERGL, VWA3A, DNAI7, ATP6V1C2, CFAP47, ADAMTSL4, GUCY1A2, NEK5, ME3, PCDHGA3, HSPB6, FXYD5, TMBIM1, COL1A2, HYDIN, TMEM106A, KCNQ1, ZNF132, IRX6, VILL, APOE, UBXN10, KLF2, PRICKLE3, IAPP, SAMD15, FBXO4, ENKUR, SFRP2, EPAS1, ABCD2, NBPF26, PIEZO2, SERPINF2, HAS1, RHOV

Column: mmc2.xlsx-ZIP14_vs_controls_basal_basal-NA_5
Genes (568): SCN7A, PTPRT, KCNE4, COL27A1, CAPG, TCIRG1, SP6, CFAP46, GDF10, CCDC40, CSMD3, EGR1, TMPRSS3, ITGA5, RERG, VILL, PLAUR, TAC3, IRAK1, MME, FXYD5, SNAI2, S100A16, PRSS8, APOE, P2RX3, IFI44L, KRT19, PERP, GRIN2A, TPX2, ZNF311, EPAS1, SNCAIP, SPDEF, MMRN2, CNTNAP3, TTK, LYPD1, RASSF3, ANXA3, IL16, CNTNAP3B, DHRS4L2, EVC2, RBPMS, MARVELD1, GRHL1, SH2D3A, SV2B, PPIC, DNAI2, HSPB8, PTPN6, SLC50A1, H2BC6, TRPV2, RPL39L, CSRP1, SERPINB9, TMEM163, CFAP57, ELF3, TMEM100, PAQR5, MFAP4, NEUROD1, ANTXR1, CIMAP3, NLGN4Y, SSC4D, IRAG2, PTGES, F2RL1, IRF9, SLC67A1, CDKN1C, ATOH8, NAP1L5, HLA-DQB1, MX1, RHOV, PCDHGB1, FAM50B, CTSV, HDC, SLC2A14, AURKA, CFAP100, RSPH4A, IGFBP3, TNFAIP2, ENG, TACR3, TXNIP, CRH, ZNF474, RGS16, PIEZO2, ADRA1A, DNAH12, SULF2, TXLNB, IFI6, GBP2, DIO3, CACNG6, LDHA, ZDHHC11B, KRT8, WDR72, CP, APOLD1, CHRNE, MYOZ1, CFAP52, CLDN7, SP140L, TYW1B, AIM2, H2BC26, CROCC2, LIN28A, KANK4, SPINT1, KCNA1, PDGFRL, NID2, ADAM12, SLC2A3, CKMT2, PCDHGA6, DYNLT5, NRGN, SLC35F2, WDR97, TGFBI, TMEM132C, CYB5R2, CSPG4, MUC15, TFF1, KRTCAP3, H2AC6, TMEM176A, GAS2, TSPAN12, BUB1, CRISPLD2, TRIM38, PCDHA9, NHS, SLC26A1, TMC4, ALPL, ALDH1A1, NPR3, ALDH3B1, OAF, FMOD, PPP1R3C, TFCP2L1, CFAP107, VWA3A, ZNF132, EPS8L1, UNCX, ACCS, ODAD1, SLC38A3, ERBB4, RNF39, ADGRE5, DOCK4, CDH1, CAPS2, SHH, ABO, HEG1, IRS1, SLC39A14, ZBBX, CTSZ, MAGIX, TMEM88, NFATC2, MBOAT1, PRR15, RINL, PRR29, SOX15, ARHGAP10, FBXO32, HSPB6, RNASE1, KIF2C, DDX60, MET, SCUBE1, COL4A4, KCNQ1, HMGA2, NWD1, F11R, EPS8L2, CCDC146, NTRK3, VWDE, CD55, ZMAT4, DNAI7, PCDHGA3, GAD2, NKD1, FIGNL2, RTL9, TCEAL6, PDLIM1, DSP, ERMN, BDNF, GATA3, WDR93, NID1, ADAMTS6, PMAIP1, SLC2A1, CD4, HPD, MOB3B, LY6E, UBXN10, NLRP2, H2BC5, CDHR1, CLDN6, EPCIP, STOM, SPEF1, GTF2H2, CHRD, IFI27, DCC, MYBPC2, ADAMTSL4, ZMYND10, ACTC1, B3GALNT1, SHISA2, HYDIN, MGST1, FOXP1, CNMD, KDR, CAPN6, SACK1F, CRABP2, EGR3, CUBN, MTMR11, CLDN4, IGFBP7, ALDH1A3, TESK2, POU3F3, SLC17A6, WIPF1, LGALS8, SGCZ, SIGIRR, KLHL31, HEYL, INSRR, TPM1, PRSS35, C7orf57, CFAP43, FHAD1, MPZL3, TIE1, ZNF619, SLC6A7, KLHL4, CCNA2, SH3TC1, ME3, ZNF280D, ZNF600, PCDHB16, LAMB3, IL5RA, PRTG, SPTLC3, NHLH2, TRIM61, MYO1G, KIAA0040, SLC15A1, TMEM108, PI15, LRRC2, IRX2, FAM181A, TMEM176B, IGFBP6, CIMIP6, CSF1R, BCL11B, CA12, ITIH5, KLF9, CYP2S1, PKP2, REC8, TRPM2, TMEM106A, TRAF1, RASGRP1, SERPINF2, GRAMD2A, HR, IRX5, LMX1B, CCDC81, HOXD8, KLF2, BDKRB2, SLC18A2, AGR2, DNAJA4, MMEL1, IRF6, FKBP1C, PAX6, ANGPT4, MYO5B, MYO18B, TFPI, SAXO2, NR4A2, DHRS3, GLI2, CCN2, H2BC12, SLC35D2, SCUBE3, DIO2, DDIT4, ERBB3, DPP10, C17orf107, KRT18, CFAP91, SPAG6, SLCO2A1, ENKUR, TNFAIP8, RCN3, NOS3, DDIT4L, SLC7A7, GPR149, GPX7, PARVG, ANO9, SPAG5, ADA2, DRC11, PGM5, CDC20, LIN7A, BAMBI, H2BC21, ALPK3, IRX1, DAPK2, DYSF, B4GALT1, CLDN1, IAH1, KIAA1217, ARHGAP25, CLDN23, C6orf118, RAG1, ZPLD1, AVIL, DCST1, PTGR1, BAIAP2L1, KCNK2, TEKT1, STPG2, ATP6V1C2, LARGE2, NKX6-1, C1orf54, ZNF468, ITGA8, CTHRC1, DRD1, NBPF26, VWA5B1, ZNF630, SYNDIG1, CKS1B, FAM81B, TICRR, ACAN, SPP1, SALL3, BST2, ZNF486, SYTL1, C1QL4, ITPR3, TACC3, COL4A3, PKMYT1, ERICH3, S100A11, CFAP90, RGS6, ADAMTSL2, TMEM200B, SSC5D, DLK1, CMKLR2, GPSM3, NEK5, CUX2, TRIM29, CNKSR1, CGA, ST3GAL1, IFIT1, VEGFC, CEBPA, HCRT, CLDN11, TSPAN11, SIM2, EGF, NRN1, ROPN1L, C18orf54, LAPTM5, CFAP47, SCN5A, LIN28B, EFNA1, ARHGDIB, KDELR3, ALX4, PLP2, INHA, LAMC2, HSPB7, LAMB1, KCTD8, DOCK10, PTH1R, CDH3, AURKC, EXPH5, CFLAR, GPR37L1, NKX2-4, AHRR, GUCY1A2, SEMA5B, ERV3-1, CNTNAP5, ADAMTS9, LRAT, CYP11A1, MLIP, TMBIM1, COL15A1, RXFP1, PLEKHH2, DHX58, ME1, COL28A1, LEF1, SLC17A9, STRA6, DNAI1, IRX6, CD74, MYORG, PRPH, TSPYL5, ARID3A, HTATIP2, MNS1, NQO1, APOC1, HAS1, HLA-DPB1, TMEM26, TRIM4, EPHA5, SHROOM4, F5, SAMD15, VAMP8, BUB1B, HAS2, FBXO4, CNN1, RERGL, AP1M2, FOLR1, CSMD2, NCMAP, CDC42EP5, TACR2, TDRD12, FANCD2, TMPRSS5, ABCD2, COL1A2, ADAMTS18, HTRA3, SLIT1, TENM1, CFAP74, UCP3, TES, ECM1, KIAA2012, SPINK1, MECOM, ELMO3, EPCAM, DLEC1, CCDC33, ZFP3, POTEF, POU3F2, HPGD, SFRP2, CRYBG2, CACNA2D1, LGALS3, AFAP1L1, PCDH11X, TRPC5, DEF6, ISG15, TRIM71, RNF135, ABCA13, ARHGAP28, G0S2, COXFA4L2, RFX2, PCDHB12, PRICKLE3, S100A6, LYPD3, FAM89A, WFDC2, IAPP, HSPA2, ACOT2, ACKR3

Column: mmc2.xlsx-ZIP8_vs_controls__basal-GeneID; mmc2.xlsx-ZIP8_vs_controls__basal-GeneID_1
Genes (450): INHA, DAPK2, C4B, SPATA46, ZNRF2, CPA2, ANKRD34A, CARTPT, USP6, RGS8, AMHR2, PI16, KLKB1, GREM2, ALDH1A2, SLC16A11, IGFBP7, SLIT3, GLRA3, USP43, LAG3, PRSS56, ZC3HAV1L, PI15, COL23A1, COBLL1, H2BC18, RAG1, P2RY1, PLCD4, FABP7, DCAF6, HTR2A, C17orf107, CCDC169, H3-3B, BAG2, CYP11A1, AFAP1L2, STUM, HSPA2, HS3ST3A1, PCDHGA6, MAOA, NPL, KIF24, LHX2, KCNA4, ITPRIPL2, PCDHB11, PCDHA11, RORB, ZNF41, LRRC61, ABO, CSF1, DNAH12, LGSN, MUC5B, SLC2A3, RHCE, ZNF556, PRLR, FAM89A, GPR183, HS3ST3B1, CD99, PLEKHD1, RBM43, GLDN, LGR5, EGR1, KIF6, STARD4, RNF144B, HMGB2, DRC11, OPN4, TRIM29, PTCHD1, PPP1R3C, TACR1, IRX3, NME5, ZFP3, ACP5, FGF1, SPSB3, ADA2, HCRT, SSTR3, CHRM2, IGFBP5, C5AR1, NHLH2, CILP2, KCNG1, CAV2, DARS2, EHHADH, MAP7D2, RORC, BRCA1, GPX3, CENPH, KLHL14, SUSD2, F13A1, C1QL3, GPR37L1, TXNL4B, FEZF2, ADPRH, PTH2, PP2D1, ENPP1, HES7, CRACDL, SLC6A16, IFIH1, ISG15, EIF4A1, PARP9, YAP1, HOPX, TAGLN2, CHMP4C, PPP1R14A, NRL, NMU, ADCYAP1, AIM2, FAM50B, PENK, IAPP, SERPINI1, RHOU, QNG1, LDHA, MUC15, SLC18A3, DDN, ANGPT4, MX2, HEATR5A, POFUT1, MYD88, DDX60, CTNNA3, SPAG17, ADAMTSL3, SYTL4, ADAMTS18, SLC1A3, WDR97, KRT80, FDFT1, PRSS12, C1QTNF12, CFAP54, STS, AKAP19, SLC4A4, CA2, MAGIX, RHOV, TRPV2, TCEAL5, PLD5, CXCL12, ENPEP, TSPYL5, SALL3, SLCO1A2, MTUS2, TMEM168, RYR2, IL11, RHOBTB1, ZIC4, CEMIP, CBLN2, PDZRN4, CPXM2, SPARCL1, TRPM2, C2, VGLL3, IFI6, TMEM176A, SH2D4A, PAQR8, GCNT3, RAX, GCGR, STPG2, PRSS33, PHF11, GPX7, SLC2A14, ZFPM2, DEPTOR, CISH, KCNJ2, TNFSF9, PANK1, ANKRD45, BMPER, RRP7A, SORCS1, CFLAR, PLCG2, KRT10, ECRG4, SLC6A9, CALCRL, CRH, ARAP2, HDC, FES, EMP3, C6orf52, PDE5A, DIRAS3, OPN3, CTSZ, CD109, ECHDC2, CCDC3, MMRN1, EPOP, ITGB8, C4A, MYOM1, ANXA1, RTN4RL2, B3GALNT1, DRC8, LHFPL1, S100A6, DHH, KIAA1614, B3GALT2, SCN2B, FLNB, CD9, MSANTD1, SEMA3E, DUSP9, SMIM10, ME1, SPTB, CLCN5, DNAJC15, PPEF1, ACTC1, TSPO, CRLF1, KCNJ4, USP25, EVC2, ERAS, TCF19, PDYN, RASSF10, IFIT2, BRINP3, NIBAN1, WDR72, SLC5A12, GLRA2, HERC6, GPR101, ZNF468, CHRNE, PREX2, SLC26A1, GFRA1, RIGI, SH3KBP1, SPP1, L3MBTL4, RSPO4, IRAG1, SMOC1, FCGBP, H1-4, SLC38A4, F7, HEY1, LRRC3B, TRIM45, TRPM8, PCDHA9, CKMT2, ZNF804A, RRAD, NQO1, GLA, HERC5, PCARE, H3-5, C4orf50, C1QL4, KATNAL2, NKX2-4, IFIT3, CORT, ACTA1, SULT1C2, ST3GAL6, EMB, PARP14, GPER1, SPTY2D1, NPY1R, GPX8, GRP, NIPAL2, VWDE, MUC5AC, CALHM5, TRIM58, ZNF385B, FMO4, NOS2, PCDH15, POU6F2, TNFAIP2, ZNF626, SAMD9L, ACSBG1, SLC45A2, LYPD6, INPP5D, ADGRG5, IFIT1, CTHRC1, CHRD, PLEKHA4, GFAP, NWD2, SBSPON, BRINP2, NPW, FKBP1C, TRMT2B, ICAM5, CCDC9B, FOSB, HACD4, COL21A1, ZNF836, ACCS, POU3F1, ANO6, INHBA, INHBB, GABRA1, PER1, MFSD2A, TIGIT, LOC122539214, PNMT, HSPB8, PTER, EFCC1, DUSP1, OSBPL3, TNFSF12, CDH20, ANKS1A, MMEL1, CPQ, KREMEN2, CMYA5, MAOB, TICAM1, SLC17A8, PPP1R3B, ZNF506, HYAL3, FURIN, MSRB3, CCNP, TNFRSF9, POMZP3, HTR2C, COXFA4L2, NRGN, PCDHB13, PEBP4, ZIC3, IGF2BP3, C21orf58, CMKLR2, TAS1R3, PIK3AP1, HSPB7, IFI44L, CHURC1, AGA, PADI2, SELENBP1, C1orf56, DERL3, ERMP1, ABCA4, IFI27, PABIR2, CCKBR, GOLGA8N, GDA, CHST9, MX1, ZPLD1, CGA, HLA-DRB1, NGFR, NPFFR2, TPM1, MYOM2, ANKRD18B, SFRP2, EIF2AK2, CDHR5, SCUBE3, DUSP23, MYOZ3, SLC35F2, RPH3A, CDH10, ITPKA, EPAS1, HPD, MBNL3, H2BC8, MYLK, POGLUT3, FLRT2, CTSO, CNMD, SRPK3, POLR3B, SLC26A9, KCNMB2, FAM78B, DISC1, STYK1, SHD

Column: mmc2.xlsx-ZIP8_vs_controls__basal-NA_5
Genes (450): H3-3B, GLDN, TRPV2, SLC26A1, CCDC169, LGR5, GOLGA8N, HMGB2, MSANTD1, LRRC61, AMHR2, SLC38A4, RORC, PARP9, KIAA1614, BRCA1, PCDH15, LAG3, HS3ST3B1, ECHDC2, IGFBP7, PTER, GPX3, MSRB3, CPXM2, TRPM2, CRLF1, HACD4, EIF2AK2, IFI27, CLCN5, ITPRIPL2, CHRM2, PLD5, PLCG2, PCDHGA6, RAG1, C1orf56, TCEAL5, GFRA1, SAMD9L, SRPK3, CNMD, TNFAIP2, CHMP4C, DUSP9, ADCYAP1, OPN4, PLEKHD1, PCDHB11, ARAP2, VGLL3, CXCL12, COL23A1, NPY1R, FLRT2, PANK1, USP6, TRMT2B, S100A6, NPFFR2, LHFPL1, EIF4A1, ANKRD18B, STS, PLEKHA4, ZNF506, HTR2A, SPTB, SELENBP1, KIF6, KRT80, FMO4, PDYN, PREX2, SPATA46, TMEM168, ADPRH, CTSO, CPQ, MYD88, IFIT2, HSPB8, POLR3B, VWDE, RRAD, CDH20, SPP1, SLC1A3, F7, ZC3HAV1L, ANKRD45, IRX3, ANO6, DCAF6, CPA2, ZNF626, RORB, FAM78B, SLC35F2, GREM2, CHST9, GABRA1, CISH, MTUS2, KIF24, PPP1R3C, KCNJ2, NMU, ZNF804A, H2BC18, CENPH, POMZP3, SH3KBP1, ZPLD1, GPX8, PER1, CDHR5, GLA, NPL, C4B, H2BC8, MYOM1, CCDC9B, TPM1, LRRC3B, TICAM1, TIGIT, CFLAR, CTNNA3, SLIT3, RHOV, CD109, C6orf52, GPR101, C4orf50, MAOA, ZNF41, SLC17A8, HPD, KCNA4, SLC4A4, SH2D4A, STARD4, CYP11A1, HEATR5A, HSPA2, CD9, AGA, NWD2, CAV2, LDHA, BRINP3, STYK1, ABCA4, PPP1R14A, DDN, DRC11, ME1, SERPINI1, C21orf58, SLC6A16, AIM2, TNFSF9, GPR183, CHRD, FCGBP, ITGB8, SALL3, CSF1, NOS2, SBSPON, MX2, RTN4RL2, KCNMB2, ZIC3, TSPO, ANXA1, H3-5, WDR97, ISG15, MX1, C1QL3, PRLR, PNMT, PTH2, ACTA1, NHLH2, LYPD6, TNFSF12, HTR2C, CHRNE, MFSD2A, BAG2, SULT1C2, ZNF836, TXNL4B, SYTL4, ACCS, INPP5D, ITPKA, PDZRN4, B3GALT2, MAP7D2, DIRAS3, FAM89A, PI16, MUC5AC, MUC15, ERAS, CKMT2, ADAMTS18, ENPP1, TACR1, SLC45A2, F13A1, C5AR1, HSPB7, USP25, TRIM29, PADI2, L3MBTL4, POGLUT3, KRT10, DUSP23, KREMEN2, OSBPL3, CCDC3, GRP, KATNAL2, ZFPM2, SLC5A12, PP2D1, CGA, CALHM5, NIBAN1, SCUBE3, TAS1R3, YAP1, SPTY2D1, PRSS12, GPR37L1, HEY1, KLKB1, MAOB, EPAS1, ZNF385B, CFAP54, CBLN2, RHCE, SLC16A11, CARTPT, GDA, FDFT1, ST3GAL6, MBNL3, PDE5A, FAM50B, PARP14, CD99, DUSP1, STPG2, FEZF2, PPP1R3B, CTSZ, P2RY1, IRAG1, RAX, NPW, ANKS1A, DARS2, RNF144B, IGFBP5, FLNB, COL21A1, QNG1, PRSS33, SORCS1, SLCO1A2, HDC, NRGN, CCKBR, TRIM58, SPAG17, RBM43, BRINP2, PENK, EPOP, HES7, SLC26A9, IFI44L, TMEM176A, ACTC1, CEMIP, RSPO4, NQO1, ADGRG5, DDX60, SLC2A14, HERC6, NGFR, PAQR8, PCDHA9, B3GALNT1, ZIC4, ACP5, KCNG1, EGR1, PCDHB13, PEBP4, NRL, AKAP19, ENPEP, PLCD4, RGS8, RASSF10, HS3ST3A1, NIPAL2, SPARCL1, IFIH1, FKBP1C, SLC6A9, PTCHD1, TCF19, CILP2, IFIT1, PRSS56, CA2, GCNT3, MAGIX, RRP7A, EHHADH, GLRA3, C1QTNF12, RHOBTB1, POU3F1, TNFRSF9, DEPTOR, CRH, C1QL4, SLC2A3, SSTR3, RPH3A, ANKRD34A, MMEL1, MYLK, ECRG4, USP43, ZFP3, EFCC1, PHF11, COBLL1, PCARE, BMPER, HOPX, MMRN1, ICAM5, MYOZ3, GCGR, C17orf107, EMB, ALDH1A2, FGF1, ADA2, MUC5B, PCDHA11, ZNF468, IFIT3, RHOU, DNAJC15, SFRP2, DRC8, CDH10, C4A, ANGPT4, INHBA, HCRT, DERL3, NKX2-4, FES, PI15, ZNF556, TAGLN2, DAPK2, CHURC1, HLA-DRB1, HYAL3, NME5, POFUT1, IAPP, PABIR2, SUSD2, COXFA4L2, LGSN, C2, IGF2BP3, EMP3, LHX2, OPN3, SPSB3, POU6F2, TRIM45, ERMP1, CTHRC1, KLHL14, ZNRF2, SLC18A3, TSPYL5, GPER1, RYR2, CORT, GLRA2, SMIM10, RIGI, MYOM2, FURIN, EVC2, AFAP1L2, CRACDL, CMYA5, ACSBG1, WDR72, SMOC1, SEMA3E, HERC5, DISC1, ADAMTSL3, GPX7, CCNP, FABP7, SCN2B, PPEF1, ABO, DHH, KCNJ4, TCEAL6, INHBB, PIK3AP1, IL11, DNAH12, FOSB, STUM, GFAP, CALCRL, IFI6, CMKLR2, INHA, SHD, H1-4, TRPM8

Column: mmc2.xlsx-ZnT10_vs_controls_basal-GeneID; mmc2.xlsx-ZnT10_vs_controls_basal-GeneID_1
Genes (679): NKX6-2, ELOVL7, CBR1, SLC35F2, GFAP, HFE, CDH1, RUNX1, CDCA8, ADGRG6, COL1A1, ENG, CTSC, SLC2A3, HSPG2, IFI16, ENO4, ASPM, MBNL3, ADAMTSL4, KANK4, CEBPD, HOPX, CKMT2, RYR2, PTN, CMYA5, SLC4A4, CTSO, FAM110C, GBP2, OAF, HMOX1, HCRT, PLP1, COL1A2, ELN, LAMC1, PRDM12, BPIFB2, HLA-DRB1, SACK1F, ADAM12, DEPDC1B, ITM2A, LAMB1, LCN9, SLCO1C1, GDA, FMOD, GPER1, CCNA2, THBS1, CFAP107, BAIAP2L1, SP140L, RHOU, NID1, PDGFRB, ANO6, PI15, INHA, PLCG2, SLC2A14, RHOD, PI16, ANXA4, IFI27, SPON2, FGF1, SPARCL1, EMILIN1, COBLL1, IL4R, ZSCAN1, SLC17A9, TRIM29, CYB5R2, DNAJA4, ALPK3, PRR15, HEG1, COL4A1, OSMR, GRTP1, STOM, MYL9, CDC42BPG, SUSD2, SERPINF2, PDYN, BACE2, PTK7, CCNB1, KIAA2012, STAT1, POGLUT3, USP28, S100A11, HAS2, ME3, NOS2, UACA, RAG1, TRAF3IP2, MME, PRSS56, NFIB, MEIS1, MYLK, THBS2, FAM43A, CYP26B1, CSRP1, ARID3A, TH, CPS1, IRF6, SRPX2, GPNMB, NTRK1, GCNT1, HPGD, CD14, FANCI, P2RY1, CTSZ, ITPKA, CACNG6, ADM, EFNA1, ERMP1, TMEM176A, AURKA, CRISPLD2, PCDH15, CFAP157, COL17A1, IFI44L, ROPN1L, TMEM106A, BRCA1, MYOF, SLC26A1, ZNF600, HEPH, GLA, JCAD, PRSS35, HACD4, FBN2, COL21A1, DNAH12, NWD1, H2AC6, SP110, EGR1, LGALS8, WNT11, RDH10, CCDC69, TACC3, PPP1R3C, ATP6V1C2, GM2A, SYNDIG1, TNFAIP8, MYO1G, ACKR3, ARHGAP31, ECHDC2, DYNLT5, SFRP2, SLC6A16, FHL2, TIGIT, MYOM2, MYBPC2, CFAP210, LRAT, SLC2A10, ADGRG5, CFAP52, LOC102724159, LYPD5, SLC25A43, SYNJ2, TNFAIP2, CHRNA7, ECT2, RRM2, MMP2, HERC5, ACTA2, KRT8, LMO1, KIF11, KLHL14, LOXL2, ANGPT4, GTSE1, MTARC2, WDR72, ZDHHC11B, LDLRAD3, CKS1B, ATP8B1, IFIT2, GDF15, UBE2C, ZFAT, TICRR, BUB1, FRAS1, LRRC32, PCDHB13, USH1C, FN1, CDK2, COL6A3, RCN3, RNF135, SCUBE3, KIF18A, CHAT, ZBTB7B, SCNN1A, ENTPD2, KLHL4, PPIC, DNAJC15, NUPR1, GPR156, PIEZO1, CHRNA2, RGS8, PLD1, LRP2, ERBB3, EMP3, PLEKHD1, BAMBI, IGFBP3, MYO18B, ISG15, C5AR1, TFPI, SNCAIP, CD34, TMEM200B, RORC, CSF1, ZNF506, SLC16A4, TRIM22, AURKC, IGFBP7, SGK1, GPRC5A, DDIT4, S100A6, PKP2, HTATIP2, ZNF132, SORCS1, SLC39A11, ELK3, TPM1, PTPRC, CD9, CPQ, TEKT1, FANCD2, FAM81B, TRPM2, FAM86B2, P3H2, TGFBI, ECRG4, PTGES, KIF14, CHRDL1, SFTPC, TMEM179, CDKN2B, STYK1, SHE, WDR38, COXFA4L2, FRMPD4, FAS, NOTUM, ITGA5, ATF5, PRSS12, PGF, B4GALT1, IFI6, CREB3L2, COL15A1, SPATA46, HLA-DQB1, PDGFRA, KIF2C, ACTC1, AHNAK, MASP1, TRAF1, RARRES2, NOS1, GAS2L3, CDK1, STUM, SLCO4C1, S1PR1, IER3, ADM2, TAS1R3, GLDN, MOCOS, PCDHA6, FAM50B, PLXND1, KRT19, APOBEC3C, CMKLR1, DEF6, GLI2, ZNF468, CYP1B1, CDT1, CEMIP, PRICKLE3, GREM1, ENPP5, LYPD3, RASGRP3, COL3A1, RESP18, ZMYND10, RBP1, FST, STIL, NPTX1, SLC5A12, SKOR2, INHBA, PLSCR1, B2M, ITPR3, LDHA, ZNF486, STPG2, TMC4, KRT17, TRIP10, LIN28A, FABP7, KIF4A, CTHRC1, ANO9, F11R, CNTN4, SERPINA1, RBM20, MPZL3, ACSF2, PTTG1, CNTNAP3B, QNG1, HTRA3, FAM89A, NFKB2, CLDN4, DSP, FLT1, FILIP1, HSPB8, SHROOM4, ESRRG, IRX6, TPX2, COL14A1, GPSM3, SST, APOL6, SMC4, KLF2, MTMR11, AQP1, FBXO4, IMPA2, KIF20A, VWA5B1, CPXM2, GPR157, LAMC2, KCNAB1, TMCO4, PDK4, TCEAL5, RAB17, LOC122539214, NEK2, SOX21, EPAS1, NMU, ODAD1, RASSF3, RHOV, ANLN, RSPH4A, NKX6-1, CYP11A1, AIM2, COL13A1, HSPB7, TES, SH2D3A, MACC1, TRIM38, NID2, ASIC4, ISL1, FSTL3, CSPG4, MAPK13, FBLN1, AXL, CDCA5, CDC20, CLDN1, GPX8, SLCO2A1, VAMP8, KCNE4, KDR, NT5E, HSPB6, DNAI1, IL1R1, B3GALNT1, TUBA1C, CFAP276, SPINT1, RPL22L1, CA12, C3orf52, HYDIN, STK17B, TEX15, SLC2A1, TMC6, CFAP100, DARS2, SOX15, NUF2, LIMA1, ACCS, NOTCH3, RGS4, ENPEP, BST2, SLC7A7, CLDN6, ITGA8, ACSBG1, CENPF, C1GALT1C1, INSRR, TIE1, LY6E, DIO2, CD74, PAPPA, IAH1, C17orf107, C2orf66, EXPH5, DSG2, GPR37, SHISA8, ZNF229, CNMD, SIGIRR, NQO1, SERPINH1, GAS1, SNAI2, TICAM1, SLC18A3, FRMD3, TBC1D3L, S100A16, STAR, MDFI, BMP6, PRSS8, SH3KBP1, SIK1, MYORG, ADGRE5, MIS18BP1, KDELR3, IFIT3, EPCIP, KRT7, ALDH1A2, ADAM9, H2BC6, CD4, CEBPB, TEAD3, TNFRSF10D, PTPN6, CD55, PENK, C7orf57, ICAM1, ZNF491, RAX, EVC2, NPR3, IFIH1, PRRX1, GPR37L1, SPP1, IGFBP6, HEY1, SMIM10, ADAMTS9, CTSV, SERPINE1, INAVA, MTUS2, PAX6, PRPH2, FAM114A1, PLIN2, DDX60, CDH11, VTN, SSC4D, COL12A1, FLI1, APOC1, MYLK2, PDIA5, APOE, FRMPD2, ISG20, PMAIP1, KIFC1, DNASE1L2, MUC5AC, LOX, CFAP90, NPY, AFAP1L1, TRPM8, CAPS, NCAPG, CSMD1, SDC1, SORCS2, VWA3A, CNKSR1, ATP1A2, COL5A2, LPAR6, C1QTNF6, KIF15, TOP2A, LAMB3, EMP2, GYPC, CLDN7, KIF23, ADAMTS18, THRB, PDLIM2, HSPA2, ZPLD1, IGF2, STS, CHMP4C, TMEM88, CFLAR, MPPED2, ERAS, TBC1D8B, ZNF37A, MMP14, PCDHGB2, CIMIP2B, IFITM1, ARHGAP29, SYNPO, LEF1, ARHGAP10, NIBAN1, RNF39, TNFRSF9, SOSTDC1, KRT18, LGR5, CENPN, ELF3, DDN, IFIT1, CHEK2, CXCL12, ADAMTS6, PLAUR, FBLN2, ALDH1A1, LUM, ZFP36L1, SP6, PCK1, MKI67, EMP1, IQCN, GFRA1, DYSF, KLF4, EPCAM, TRPV2, PTPN14, TMBIM1, IFI44, HMGA2, DSC2, CCNB2, PLBD1, VILL, CGA, ADAMTS5, OTP, KIAA1217, INMT, DNMT3B, ROR1, FAM181A, ISLR, KCNG1, MORN5, LGALS3, DRC11, ECHDC3, PRR11, PRR5L, PPP1R17, CFAP74, TMEM51, CITED1, ATOH8, TTK, CALU, APOA1, SELENOP, H2BC12, MXRA5, ARHGAP11A, IRX2, PCDHGB5, MX1, ADAMTS1, POU3F1, LGALS1, ALPK1, KCNK1, SLC7A2, COL5A1, CA2, TNFAIP3, B3GNT7, BUB1B, TSPAN1

Column: mmc2.xlsx-ZnT10_vs_controls_basal-NA_5
Genes (677): WDR38, DSP, KLF4, KDELR3, CCNA2, PCDH15, TGFBI, ADGRG5, VILL, GPX8, ROR1, FRAS1, ISL1, ZNF600, TRPM8, SP110, PKP2, HYDIN, EMILIN1, ADM, TMEM51, SST, LDHA, KIAA2012, KRT8, CSMD1, CRISPLD2, SPINT1, PLEKHD1, ALDH1A2, COL12A1, ASIC4, COL6A3, KRT17, SFRP2, IFI44, KLF2, CD55, CPXM2, CHRNA2, DNASE1L2, MACC1, RARRES2, KCNK1, TUBA1C, IRX2, NT5E, PTPN14, S100A6, TNFAIP8, IGFBP7, IER3, CD14, KIAA1217, DDN, POGLUT3, COL5A2, EGR1, FRMD3, CALU, CFAP74, C2orf66, TMCO4, FBXO4, ANO9, CD9, HSPB8, AHNAK, ZMYND10, GTSE1, BRCA1, F11R, MX1, CGA, SNAI2, TCEAL6, LCN9, CLDN6, PRICKLE3, ELK3, CLDN7, FAM114A1, CXCL12, FAM181A, FRMPD4, ISLR, GDA, FHL2, DYNLT5, SH3KBP1, RGS8, SGK1, MYLK2, RNF135, C17orf107, ACCS, ERAS, ECHDC2, FLT1, ALDH1A1, CDC42BPG, SLC26A1, PCK1, TRAF3IP2, LYPD5, ADAMTSL4, DRC11, RBM20, WDR72, ITPKA, IFITM1, ZFP36L1, ZDHHC11B, SIK1, RORC, NKX6-2, RNF39, CD4, TNFRSF9, PTPN6, CEMIP, CACNG6, RESP18, DEPDC1B, JCAD, MXRA5, RCN3, MUC5AC, MYO18B, SFTPC, DSC2, CENPN, PPIC, SYNDIG1, OAF, BAMBI, IAH1, CNKSR1, FAS, CIMIP2B, FMOD, SOX21, INHA, MORN5, CCNB2, SRPX2, STK17B, FANCD2, FAM50B, PGF, EXPH5, CYP26B1, GAS2L3, COL17A1, CKMT2, MPZL3, DARS2, PTPRC, CYP1B1, CREB3L2, CDK1, TRPM2, CAPS, ANXA4, PRR5L, CTSV, CCDC69, KIF4A, TMEM179, PAPPA, GPRC5A, LRRC32, LGALS8, SCUBE3, PRSS12, PI16, TAS1R3, ADAM9, TPM1, TSPAN1, SHE, CPS1, FGF1, ZBTB7B, PDGFRA, SOX15, RUNX1, FILIP1, EMP2, TMEM176A, HLA-DQB1, COL5A1, HAS2, RHOU, DNAJC15, IFI27, SMIM10, SLC16A4, ALPK1, TPX2, FAM89A, SYNPO, FBLN1, LOXL2, PLAUR, SLC4A4, KIF23, SLC2A14, KRT19, APOBEC3C, GDF15, LPAR6, COL1A2, BMP6, RAX, SHISA8, HCRT, SLC35F2, PTN, SLCO1C1, LAMC1, SPARCL1, ITM2A, ATP8B1, CMYA5, ATP1A2, C1QTNF6, MAPK13, TRIM29, FABP7, DDX60, NOTUM, SP6, FANCI, APOL6, FN1, TEAD3, LAMB3, SKOR2, DSG2, IFIT2, FSTL3, TICRR, RPL22L1, AURKC, LEF1, CFAP52, TTK, CMKLR1, UBE2C, TH, HTRA3, ADAM12, IFI44L, IFI6, C7orf57, COL13A1, ZNF468, ITGA5, TMEM106A, KIF20A, RASGRP3, PRPH2, RYR2, FAM81B, KRT7, NID1, KIF18A, CLDN1, CFLAR, ICAM1, INAVA, ZNF506, HSPG2, MBNL3, THRB, COBLL1, GLI2, ITGA8, TMEM200B, PLIN2, ZNF132, ZNF491, GFRA1, TFPI, ECT2, KIF14, ANO6, H2BC6, ODAD1, PCDHGB5, H2AC6, LGALS1, EPCIP, CD74, HMOX1, ACTA2, MYBPC2, KIF11, AXL, ENTPD2, USP28, LIMA1, ADAMTS9, ERMP1, PRSS8, NPY, SDC1, PIEZO1, BST2, S100A16, RSPH4A, GPR157, CDH1, TIE1, MYOF, DYSF, DNAH12, SOSTDC1, EFNA1, PRSS35, LRP2, ZNF486, GLDN, CA12, NUPR1, ME3, ADGRG6, MKI67, CEBPD, VWA3A, CYB5R2, CNTNAP3B, TEX15, ENO4, ADAMTS6, SPATA46, SSC4D, C3orf52, ENPP5, ANLN, RAB17, IGFBP6, HACD4, BUB1B, CSF1, IFIT3, AURKA, GPR37, NID2, CDCA5, MIS18BP1, SERPINA1, NWD1, STIL, MASP1, KIFC1, PDLIM2, IFIH1, PDK4, PI15, PMAIP1, CHAT, CDC20, P2RY1, NKX6-1, TCEAL5, ADAMTS5, B2M, COL14A1, PENK, INSRR, STS, CTSO, TEKT1, CDKN2B, CFAP90, MYLK, LAMC2, LUM, GCNT1, SLC18A3, CHEK2, P3H2, ARHGAP29, SELENOP, LAMB1, TBC1D8B, LMO1, LYPD3, MMP2, HPGD, AQP1, TIGIT, PRDM12, CHRNA7, SLC5A12, BAIAP2L1, HFE, ZNF37A, STYK1, HEY1, NQO1, S1PR1, C1GALT1C1, MYO1G, TNFAIP2, GPSM3, ACSBG1, TNFAIP3, CTSZ, KIF2C, LOX, ISG15, RHOD, PRR11, APOE, HSPB7, ZSCAN1, FBN2, LIN28A, CFAP107, IRX6, STAT1, SYNJ2, CFAP100, CBR1, NMU, TMBIM1, ZPLD1, SLC39A11, SPON2, KCNAB1, LGALS3, BACE2, EPCAM, CNTN4, S100A11, CEBPB, EVC2, SLC2A3, MTMR11, NFKB2, HEPH, SORCS1, CFAP157, PDIA5, CTSC, THBS2, SERPINF2, ECRG4, ACTC1, HEG1, GREM1, CFAP276, SLCO2A1, ATP6V1C2, ITPR3, STAR, MTUS2, NPR3, TES, AIM2, PCDHB13, PTTG1, PTK7, SERPINE1, USH1C, TRAF1, PTGES, ARID3A, ARHGAP10, SP140L, CDK2, TRPV2, FAM43A, PRSS56, B3GALNT1, COL3A1, CCNB1, VAMP8, KCNG1, RRM2, NCAPG, IMPA2, TRIP10, EPAS1, GPR37L1, H2BC12, SLCO4C1, HMGA2, SORCS2, ZNF229, HLA-DRB1, IQCN, ROPN1L, ACKR3, NOS2, CKS1B, QNG1, NFIB, ACSF2, RBP1, RHOV, DNAI1, MYOM2, EMP3, CITED1, COXFA4L2, ISG20, ENG, IL1R1, RASSF3, GPNMB, CDCA8, PPP1R17, AFAP1L1, ALPK3, COL1A1, POU3F1, ELN, MYORG, IFI16, NOS1, HOPX, C5AR1, ELOVL7, NOTCH3, PLCG2, COL21A1, SLC2A10, UACA, TRIM38, TOP2A, PDGFRB, FST, OTP, DNMT3B, SUSD2, NIBAN1, IGF2, CHRDL1, PLBD1, PAX6, LRAT, MMP14, ECHDC3, ASPM, HSPB6, GAS1, TRIM22, HERC5, TACC3, SH2D3A, SLC2A1, INHBA, SERPINH1, APOA1, DNAJA4, NPTX1, CA2, PLXND1, TICAM1, STOM, PDYN, CSPG4, RDH10, PLP1, SLC17A9, ESRRG, MPPED2, CDH11, ADM2, SNCAIP, SIGIRR, PLD1, TNFRSF10D, IFIT1, GPER1, ARHGAP11A, STUM, INMT, NUF2, SLC25A43, KRT18, MEIS1, EMP1, CDT1, ATOH8, VTN, BUB1, LGR5, FBLN2, CYP11A1, ADAMTS18, VWA5B1, RAG1, MDFI, CNMD, IRF6, GFAP, ZFAT, TMC4, DIO2, NEK2, GBP2, NTRK1, ELF3, CSRP1, KIF15, KCNE4, PRR15, MOCOS, MYL9, CTHRC1, DEF6, TBC1D3L, PRRX1, ADAMTS1, SHROOM4, ADGRE5, ANGPT4, TMC6, FAM86B2, THBS1, DDIT4, HTATIP2, GLA, FRMPD2, KANK4, KLHL14, ATF5, CFAP210, KLHL4, SACK1F, STPG2, ENPEP, LDLRAD3, IL4R, GYPC, SCNN1A, WNT11, BPIFB2, SLC6A16, APOC1, B4GALT1, CPQ, FLI1, PPP1R3C, ARHGAP31, MME, TMEM88, RGS4, OSMR, CD34, GPR156, SMC4, ERBB3, COL15A1, LY6E, SPP1, IGFBP3, GM2A, CLDN4, CHMP4C, SLC7A7, B3GNT7, KDR, SLC7A2, FAM110C, PLSCR1, PCDHGB2, GRTP1, COL4A1, PCDHA6, HSPA2, CENPF
